Source: Rummagene, which extracts columns of genes from supplementary tables. Genes are given as human symbols even where the study used another organism, and not in the table's order.

Genes (5): MDM2 UHRF1 TP53 MDM4 DNMT1
Column: 41467_2024_48446_MOESM2_ESM.pdf-2-Unnamed_3; 41467_2024_48446_MOESM2_ESM.pdf-3-Unnamed_3

Paper: PMC11133436
